Gene lists read by software from the paper's tables and supplementary files (Rummagene). Names were converted to human gene symbols, whatever the organism studied; row order is not kept.

Genes (213): STX11, FBN1, NRAS, CYBA, G6PC3, NF1, CFHR5, GATA2, HPS4, ARPC1B, ADAM17, GUCY2C, MYD88, STAT3, MFAP5, CBL, COL4A1, FOXP3, C1QB, PRF1, NLRP7, POMP, FERMT1, FLNA, FOXE3, TNFRSF1A, PLOD1, IL1RN, UNC13D, PRG4, PIK3CD, ACP5, COL7A1, TGFBR1, TGFBR2, NOTCH3, TGFBI, TYK2, CFH, ZAP70, APOE, LPIN2, PTEN, CTLA4, PLCG2, CTPS1, NLRP12, APOC2, TTR, CASP10, WDR1, YY1AP1, LMNA, STK4, C8B, AP3B1, MYH11, C7, IL10, MASP2, BMPR2, TRNT1, APOC3, ISG15, C3, C9, DNASE1L3, IFNGR2, RAG1, COL5A2, NCF2, DYSF, NLRP1, IFIH1, LOX, PSMB9, RNF213, COL5A1, IL31RA, SH2D1A, RNF31, TGFB2, OSMR, CFB, TNFAIP3, APOA4, AIRE, CARD14, CFP, DNASE2, WAS, CD70, EFEMP2, ADA2, ITGB2, NLRC4, TNFRSF11A, MAT2A, LYZ, C2, PSMA3, SLC7A7, C1R, MEFV, NOD2, HPS6, DCLRE1C, USB1, C1QA, C8A, DOCK8, IFNGR1, STING1, BTK, AP1S3, APOA1, SKI, PSTPIP1, ACTA2, MAGT1, FASLG, CD40LG, CTC1, B2M, PRKG1, GSN, XIAP, HPS1, PIK3R1, RET, CASP8, SLC2A10, MYLK, SLC37A4, IRF8, RHOD, SKIC2, CPT2, NCF4, NOTCH1, CFI, C6, TRAP1, OTULIN, CYBB, LYST, ELN, IL36RN, FGA, LRBA, HTRA1, PYCARD, SMAD4, NLRP3, PSMB8, IL10RA, SKIC3, MVK, MBL2, RAB27A, CFD, STXBP2, TRIM28, DNASE1, NFKB1, SAMHD1, CORO1A, PRKCD, RNASEH2B, FAS, C1QC, CST3, RASGRP1, CBS, ELANE, FBN2, TGFB3, COPA, ADAR, RBCK1, AICDA, C5, RAG2, RNASEH2A, SLC29A3, APOA2, SERPING1, COL3A1, RNASEH2C, SAMD9L, IL10RB, IL2RA, BLOC1S6, PSMB4, LYN, HTR1A, SH3BP2, SCN9A, FBLIM1, VPS13B, GUCY1A1, GLA, APP, HFE, USP18, LACC1, IKBKG, SMAD2, TREX1, NLRP6, SMAD3, RANBP2, ICOS
Column: Table1.xlsx-Targeted_gene_panel-Gene_ID
Caption: Full list of genes included in in-house targeted gene panel

Paper: PMC10308279
